Paper: PMC4085051
Source: Rummagene, which extracts columns of genes from supplementary tables. Genes are given as human symbols even where the study used another organism, and not in the table's order.

Column: v1.xml-Table_2-Unnamed_0
Genes (12): BRCA1, BRCA2, CDKN2A, EGFR, ERBB2, FLT3, PIK3CA, RB1, SMAD4, STK11, TP53, VHL

Column: v1.xml-Table_3-Protein
Genes (17): ADNP, ANXA2, AP2M1, CCND1, CDH2, JAK1, KRT18, KRT19, MCM7, MVP, NME1, PGR, SMN1, STAT1, STAT6, TGM2, TRADD

Column: v1.xml-Table_3-Gene_Symbol
Genes (23): ADNP, ANXA2, AP2M1, CCND1, CDH2, JAK1, KRT18, KRT19, MAPK1, MAPK14, MAPK3, MAPK8, MCM7, MVP, MYC, NME1, PGR, RPS6, SMN1, STAT1, STAT6, TGM2, TRADD
